Paper: PMC8882835
Source: Rummagene, which extracts columns of genes from supplementary tables. Genes are given as human symbols even where the study used another organism, and not in the table's order.

Column: Table_4.docx-0-Interactor2
Caption: Click here for additional data file
Genes (322): SMC1A, KDM4A, MAX, LYL1, HMGN3, H2AZ1, SMARCB1, ERF, FOSL1, SP1, MYBL2, IRF4, CREB3L4, ZNF443, IRF3, ZNF83, CDK6, HDAC8, ZNF250, GATA2, JUN, HDAC1, RBM15B, HDAC2, CEBPB, EIF3G, CDK8, RAD21, JUND, ZNF384, STAT2, PATZ1, PRPF8, EZH2, ERCC3, ZMIZ1, PDX1, CTBP1, SMAD2, PHF8, ZC3H11A, GTF2F1, NFE2L2, FASTKD4, DICER1, FOXP1, HOXA5, BHLHE40, SAFB2, NFE2, RUNX1, E2F3, LIN28B, NOTCH1, CPSF4, HOXC8, JUNB, CREBBP, TP53, TIAL1, NELFA, HEYL, KDM1A, MBD4, HEY1, EHF, PBX3, SOX17, NKX2-1, KDM5B, NR2F2, SOX2, ZNF12, CSTF2, BRD1, TAF7, MAZ, BRCA1, EIF3D, SP3, RUNX3, PPARG, HNRNPU, TAF3, GTF3C2, ETV1, RCOR1, HOXA6, KDM5A, TARDBP, OVOL2, CCNT2, VEZF1, NFATC3, HNRNPM, MBD3, CEBPA, HES1, CUX1, STAT6, MXI1, CLOCK, KLF9, SAP30, MTA3, ZNF263, EOMES, ELAVL1, MSI1, CPSF6, HINFP, E2F6, KLF1, CHD2, NFIC, ZC3H7B, E2F1, HOXA13, RB1, TBL1XR1, TP73, SNAI2, ARNT, TCF7L2, NR3C1, ETS1, EBF1, CNBP, BCL3, BARHL1, MXD1, RFX5, EIF3B, CDX2, SMAD3, SRF, PSIP1, MOV10, STAG1, GTF2B, U2AF2, UPF1, NCOR1, SIN3A, BMAL1, ELK4, BUD13, BCOR, DEK, HNF1B, NIPBL, EGR1, SMAD1, NFKB2, SSB, TBP, SPI1, UBTF, ADNP, HIRA, SP2, BRD4, STAT5A, ATF2, MED12, E2F7, POU5F1, RELA, IRF1, EZH1, GLIS3, HNRNPA1, FUS, CSTF2T, CHD1, STAT3, KDM1B, ELK1, MEF2A, KLF5, CSNK2A1, AGO1, FOXH1, PAX5, CREB1, MAFF, KMT2A, NFAT5, ERCC6, ZBTB7A, TBL1X, FOXG1, ATF1, ESR2, OTX2, YTHDC1, HOXA7, CTCF, BCLAF1, SMARCA4, GABPA, REST, TCF7, YY1, FOXM1, TFDP1, USF1, AR, GATA4, DGCR8, MYOD1, SMC3, TAF1, CBX3, GLI3, KLF4, TCF3, ELF1, ETV5, ZBTB10, QKI, ERG, FOXA2, SF3B1, NFKB1, WRNIP1, TCF12, SUZ12, H3C14, HSF1, FOSL2, POLR2A, MAFK, HNF4A, RFX1, AUH, NANOG, ASF1A, BCCIP, E2F4, ELK3, ATXN2, RBCK1, PGR, USF2, GATAD1, ESR1, SMAD4, SPDEF, ZNF143, MNT, NUDT21, ZNF552, SIRT6, PTBP1, AFF1, MRE11, MECOM, FOS, EP300, HNRNPC, E2F8, TEAD2, BCL6, FEV, GATA6, ZBED4, SOX9, GLI2, STAT4, ETS2, FOXA1, TAL1, GMEB2, GLIS1, SETDB1, RBBP5, POU2F2, CHD7, HOXA4, CHD8, ZFP42, ARID3A, ELF2, MITF, MYC, HCFC1, FOXP2, TEAD4, WDR33, CPSF1, TP63, NSD2, SMARCC1, PML, NPAT, GMEB1, LHX2, TEAD1, FIP1L1, EGLN2, CHD4, FOXD2, GATA3, IRF5, NRF1, SP4, ZNF750, MED1, MYB, UBN1, NFATC1, DLX1, HIF1A, BARX1, NFYC, STAT1, EIF3A, GATA1, HOXA2, CEBPD, HDAC6
